Paper: PMC5967610
Source: Rummagene, which extracts columns of genes from supplementary tables. Genes are given as human symbols even where the study used another organism, and not in the table's order.

Column: v1.xml-Table_1-Layer
Genes (7): C5, F2, C4A, F3, F5, C2, C3
